Gene lists read by software from the paper's tables and supplementary files (Rummagene). Names were converted to human gene symbols, whatever the organism studied; row order is not kept.

Genes (9): ATG7, STAT3, ATG16L1, IL6, ATG5, SQSTM1, MAP1LC3B, CTSL, ATG12
Column: JCMM-29-e70364-s001.docx-0-Unnamed_0

Paper: PMC11787816
